Paper: PMC11617611
Gene lists read by software from the paper's tables and supplementary files (Rummagene). Names were converted to human gene symbols, whatever the organism studied; row order is not kept.

Column: RCM-39-e9961-s001.xlsx-Table_S5-Table_S5_Proteins_data_for_the_ADPr_peptides_using_HCD_with_FAIMS_GPS_at_2_injections_filtered_by_high_confidence_and_search_engine_rank_1_at_PSMs
Genes (188): GSN RPL13 CDC42 ANP32A PKM PGD ATP5F1A RPL14 LCP1 ATP2A1 PSMA1 RPL30 PARP1 HSPB1 CALR RPS2 CAP1 S100A6 RSL1D1 NPM1 MSN ARPC4 HSPA5 CLTC RPS6 HSPA8 PLEC PPT1 HMGA1 IFI16 MDH2 EEF1A1 MYH9 SIL1 RAN ACTA1 FABP5 PGK1 EEF1D RPL27A CCT5 RPL4 ATP5PD ACTB TECR IMPDH2 SRSF3 HNRNPK H2BC26 TUBB HMGB2 RPL22 H1-3 RPL15 PSMB4 ZYX RPL21 RPL11 RPL5 ANXA6 GLUD1 HSP90AA1 STXBP3 TUBB6 B2M ALDOA RHOC ILF3 NAMPT RBMX RPS19 HNRNPAB RPS23 EIF4A2 TCP1 AK3 RPL7 ERLIN1 CMPK1 RPL31 HINT1 RPL28 LASP1 ARPC2 TBCA STK10 UBE2NL RPL19 RPS14 GAPDH WDR1 EFHD2 RPL34 YBX1 LRRC59 IMPDH1 EEF2 H1-0 NAP1L1 HSP90AB1 MYL6 WDR82 SQOR ATP2A2 PSME2 AK1 H2BC21 PPIA RPS3A VDAC3 CORO1A LMNA CCT4 ACTR3 STIP1 EIF4A1 YWHAG VDAC1 PTMA HSPA1B HSPD1 ATP5F1B ARHGDIB HDGF VASP RPL29 ANPEP RPL7A HSPE1 DDX42 TUBB4B DLD NME1-NME2 PRDX1 LDHB HNRNPC SOD1 CLIC1 HADH ALDH2 RPS7 RPL3 CACYBP TMSB4X RPL24 PDIA3 HSPA9 APOL1 ICAM1 RPL6 TALDO1 P4HB LDHA APEX1 SFPQ H1-5 RPS9 VIM ARPC1B NUCLEOLIN HSP90B1 H2BC18 RPS16 PDIA4 PDIA6 H2BC12 RPS13 HMGB1 ENO1 SH3BGRL3 CCT7 IL1B RPS11 YARS1 ARHGDIA TLN1 RRS1 HNRNPU RPS27A S100A11 ANXA2 PFN1 RHOA CA2 PCBP1 ALB HMGN2 EIF4A3

Column: RCM-39-e9961-s001.xlsx-Table_S8-Unnamed_4
Genes (16): RPS15 CENPX KRT3 KRT16 KRT20 KRT7 KRT4 CD1A KRT14 KRT15 KRT1 ARHGEF15 KRT10 KRT9 KRT5 KRT18
